Gene lists read by software from the paper's tables and supplementary files (Rummagene). Names were converted to human gene symbols, whatever the organism studied; row order is not kept.

Genes (5): MRC1, CD68, TNFRSF1B, GRN, CD86
Column: 12967_2024_5214_MOESM1_ESM.docx-0-Antibody

Paper: PMC11061905
